Paper: PMC12636933
Source: Rummagene, which extracts columns of genes from supplementary tables. Genes are given as human symbols even where the study used another organism, and not in the table's order.

Column: jitc-13-11-s002.docx-0-Gene_name
Genes (16): CCL5, CXCL16, CGAS, CXCL11, CCL8, CCL13, CXCL10, STING1, CXCL13, CCL11, CXCL12, CXCL5, IRF3, CXCL9, CXCL2, TBK1

Column: jitc-13-11-s002.docx-0-Gene_name_1
Genes (16): IFI16, IL18, NLRC3, HLA-A, HLA-C, TLR1, HLA-B, IFI27, NLRP4, STAT6, TREX1, STAT1, TRIM21, IL17A, MRE11, IL27

Column: jitc-13-11-s002.docx-0-Gene_name_2
Genes (16): IFNA2, TLR3, IFNA5, TLR2, IFNA7, TLR5, IFNA4, TLR9, IFNA1, IFNA6, IFNA8, TLR6, IFNA10, TLR7, TLR8, TLR4

Column: jitc-13-11-s002.docx-0-Gene_name_3
Genes (14): BST2, RIGI, OAS2, IFIH1, OAS1, IFNA17, OAS3, IFNA21, EIF2AK2, IFNA14, IFNA13, IFNA16, AIM2, IFNB1

Column: jitc-13-11-s002.docx-1-Gene_name
Genes (22): COPB1, RPL21, TRAPPC3, CHMP1A, ATP2C1, OSTC, ARF4, RABL6, PELI2, PRKDC, DEPDC5, VPS33B, ARF1, RAB1A, TBCK, GTPBP4, VPS4B, PITPNB, WDR1, CHMP4B, CCDC22, CCT8

Column: jitc-13-11-s002.docx-1-Gene_name_1
Genes (23): CEPT1, WIPI2, STT3A, ATG9A, NDE1, DNAJC13, PSMC6, KCTD10, DNAJC24, MON2, WDR24, SLC35A1, VTA1, GNE, UBE2N, PSMC5, CHMP5, KDM2A, COMMD3-BMI1, GANAB, SAR1A, B3GALT6, HNRNPDL

Column: jitc-13-11-s002.docx-1-Gene_name_2
Genes (23): RPAP3, ITFG1, PPM1B, FAF2, MAD2L1BP, H2AZ1, RPS13, SCYL1, SSR2, VAC14, ATG101, YIPF5, GABPB1, VCP, CDC123, SBDS, KCMF1, LDB1, MSL1, NLE1, NIP7, TRIM25, CSTF3

Column: jitc-13-11-s002.docx-1-Gene_name_3
Genes (22): EPG5, PSMA1, NCBP1, PDCL3, CHMP6, DNAJB11, PPP2R2A, ATP5PD, NMNAT1, PPP4C, SUDS3, FERRY3, EI24, UBE2A, AP3D1, VPS36, PFN1, PTBP1, SMC2, AP3B1, VPS11, WASHC5

Column: jitc-13-11-s002.docx-1-Gene_name_4
Genes (23): USP14, AMBRA1, RAB3GAP2, ATXN7L3, ZNHIT1, STAM2, SSR3, CPSF4, ARPC4, ARPC3, NOC3L, RPS4X, ZDHHC5, WASHC4, CUL3, COMMD2, BIRC5, ACTR3, TUBE1, WDR25, AZIN1, AP3M1, FIS1

Column: jitc-13-11-s002.docx-1-Gene_name_5
Genes (23): PIK3R4, SCO2, CTR9, COPZ1, FLII, VIPAS39, MED31, SKP1, HTT, CLCN7, OSTM1, INTS3, TEPSIN, UBE2V1, CMAS, VPS37A, UBE2V2, LCMT1, BUB3, SLC15A4, COMMD5, NARS2, PI4K2A

Column: jitc-13-11-s002.docx-1-Gene_name_6
Genes (18): VPS45, STRN, SRRD, PTPA, FNDC3B, GSE1, SPI1, KCNK5, RAB18, ATG13, COPG1, TP53RK, EIF1, CHSY1, RRAGA, USP34, FIG4, MCTS1
